Source: Rummagene, which extracts columns of genes from supplementary tables. Genes are given as human symbols even where the study used another organism, and not in the table's order.

Genes (9): HNF1B GCK HNF1A PDX1 NEUROD1 SLC19A2 LMNA HNF4A WFS1
Column: 109.nxml--Genetic_Locus_of_Mutation
Caption: permanent. Transient NDM usually resolves at 6–12 months of life but often recurs later. **Table 1**  Forms of Monogenic Diabetes With Their Associated Mutations, Clinical Findings, and Management (12,13)HNF4AGCKHNF1AIPF1HNF1BNEUROD1UDP6 (most common)Developmental delay and epilepsyKATP channel (ABCC8 and KCNJ11)EIF-2Ak3LMNAAGPAT2 or seipin gene productWFS1Mitochondrial m.3243A>G mutationSLC19A2Insulin receptor

Paper: PMC4833486
